Source: Rummagene, which extracts columns of genes from supplementary tables. Genes are given as human symbols even where the study used another organism, and not in the table's order.

Genes (26): CASP8, PTCH1, PDGFRA, CSF3R, CBL, ALK, KMT2A, NOTCH2, HNF1A, KLHL6, ARAF, HDAC1, ARID1A, DOT1L, CTNNB1, LTK, NOTCH3, MCL1, MET, CTCF, EPHB1, ATM, MSH3, MAP3K1, KMT2D, RET
Column: CAM4-13-e7351-s002.docx-0-Marker

Genes (27): POLE, TGFBR2, RAD51D, APC, PTPRO, NOTCH1, PALB2, RET, ROS1, PDGFRA, MTOR, EZH2, NOTCH3, ASXL1, DIS3, MTAP, CDKN2B, PIK3C2B, PIK3R1, SMARCA4, FANCG, MST1R, SPEN, RNF43, DDR1, DAXX, CDKN2A
Column: CAM4-13-e7351-s002.docx-1-PBRM1

Genes (23): GRM3, FLCN, ERBB2, CASP8, RAD51C, TBX3, GID4, TSC1, LTK, NOTCH2, MAP3K1, TERT, POLE, MYC, VHL, TP53, NOTCH1, KMT2A, NKX2-1, SPEN, VEGFA, RPTOR, DIS3
Column: CAM4-13-e7351-s002.docx-2-KMT2A

Genes (28): PIK3CA, CDKN2A, TP53, MTAP, DDR1, NTRK1, NF2, BRIP1, EPHB4, PIK3C2G, EPHB1, SDHD, SMO, FLT1, SPEN, DNMT3A, CDKN2B, PIK3C2B, NOTCH3, LTK, CBL, RARA, STK11, DAXX, CRKL, NTRK2, PTCH1, ESR1
Column: CAM4-13-e7351-s002.docx-3-ATRX

Genes (27): CHEK1, MAP2K2, NBN, TSC1, CBL, AURKB, FGF19, KMT2A, ALK, MAP3K13, FLT3, PTCH1, ERBB4, CDK4, BRCA1, CCND1, MRE11, ALOX12B, FGF3, GID4, ATM, ERCC4, MET, MUTYH, NTRK1, FGF4, SDHD
Column: CAM4-13-e7351-s002.docx-4-LMNA-NTRK1

Genes (31): AXL, HGF, PRDM1, DNMT3A, SMO, FANCG, BCORL1, PDGFRB, CTNNA1, AMER1, KEAP1, IKZF1, TIPARP, NOTCH3, TP53, KLHL6, SRC, NF1, PTCH1, MSH3, RBM10, RB1, GRM3, EGFR, ARID1A, AXIN1, STK11, PDCD1LG2, EED, SPEN, EPHB4
Column: CAM4-13-e7351-s002.docx-5-NTRK2

Genes (27): NOTCH1, BRIP1, STK11, INPP4B, TSC2, ESR1, HDAC1, BRAF, CARD11, IRS2, KMT2A, PIK3C2B, BTG2, TSC1, H3-3A, MAP3K13, TGFBR2, GATA3, TP53, QKI, AURKB, JAK1, BCL6, MAP3K1, CDKN2A, KEL, CCND1
Column: CAM4-13-e7351-s002.docx-6-TBX3

Genes (25): ALK, TP53, CDKN2A, CDK12, NOTCH3, SPEN, TSC2, FGF4, LYN, ZNF703, GATA6, CDKN2B, TERT, AXL, EGFR, MTAP, MDM2, GATA3, PALB2, BCOR, CDK4, TSC1, XRCC2, ERBB3, MSH3
Column: CAM4-13-e7351-s002.docx-7-KMT2D

Genes (27): TSC2, SMAD4, SPEN, SETD2, CDKN2C, NOTCH1, MTAP, ALK, PIK3C2B, FGFR4, FLCN, MST1R, CDKN2B, APC, FLT3, TYRO3, CDKN2A, NSD2, ARFRP1, FGF4, PTCH1, KMT2A, CARD11, DDR2, AMER1, FANCA, MTOR
Column: CAM4-13-e7351-s002.docx-8-CDKN2A

Genes (23): SDHD, NF1, ATR, KMT2A, SMO, TERT, RBM10, LTK, FBXW7, HRAS, ERCC4, MAP3K1, ALK, SPEN, NTRK1, TSC1, MAF, RAD51D, RNF43, ETV6, CHEK1, CDKN2A, PDGFRB
Column: CAM4-13-e7351-s002.docx-9-TIPARP

Genes (28): BTG2, PALB2, TSC2, CDKN2A, ERBB2, MDM4, MET, CDKN2B, DDR2, MAP3K1, ERCC4, BTG1, SDHC, TEK, CDC73, CALR, NOTCH3, MTAP, MAP3K13, FH, CDH1, RB1, TP53, NOTCH1, NBN, PIK3C2B, IKBKE, MCL1
Column: CAM4-13-e7351-s002.docx-10-AKT3

Genes (26): NOTCH3, CREBBP, POLE, PIK3CA, MAP3K13, NOTCH2, ERBB2, JAK3, CARD11, FLT1, MET, GSK3B, RAD51D, ERCC4, MTOR, TP53, PARP2, NOTCH1, TERT, CCNE1, IKBKE, FLT3, NRG1, PTCH1, CHEK2, MSH3
Column: CAM4-13-e7351-s002.docx-11-AGTPBP1-_NTRK2

Genes (30): AXIN1, MSH2, CHEK2, ALK, ARID1A, PRDM1, DOT1L, FANCC, RAD51B, NOTCH3, NSD3, NBN, IKBKE, AKT2, BAP1, STK11, MSH6, TSC2, JAK3, MAP3K1, P2RY8, CIC, ATM, FBXW7, JAK1, QKI, TSC1, RICTOR, CASP8, CREBBP
Column: CAM4-13-e7351-s002.docx-12-KDR

Genes (22): TSC2, RAC1, TET2, SMARCA4, ZNF217, ABL1, TGFBR2, POLE, CD79B, ARID1A, MSH2, ATM, WT1, CIC, NTRK1, GATA3, RAD51D, CARD11, ERBB2, ROS1, MAP3K1, EMSY
Column: CAM4-13-e7351-s002.docx-13-RNF43

Genes (28): PRKAR1A, CDH1, FGF6, BRAF, BRCA2, ARID1A, CDKN2A, IKBKE, MST1R, SETD2, TP53, SPEN, PDCD1LG2, MTAP, KMT2D, CDKN2B, RB1, ALK, DAXX, CDK6, ATRX, TERT, IDH1, NOTCH1, CIC, NOTCH3, ESR1, TSC2
Column: CAM4-13-e7351-s002.docx-14-GATA4

Genes (24): KDR, ROS1, APC, SMAD4, NOTCH1, VEGFA, NOTCH3, PTCH1, EPHB4, CUL3, DIS3, TGFBR2, MYD88, IKBKE, KIT, MAF, CDK8, FANCG, BRD4, TERT, STK11, TP53, MAP3K1, ERBB3
Column: CAM4-13-e7351-s002.docx-15-RAD54L

Genes (25): CREBBP, NOTCH3, ARID1A, MUTYH, SMAD2, ABL1, KDM6A, KMT2D, NF1, ATR, PBRM1, DOT1L, BCORL1, CTNNB1, NOTCH1, STK11, EP300, MLH1, PIK3CB, EPHA3, MSH2, TGFBR2, GNAS, PTCH1, IRF2
Column: CAM4-13-e7351-s002.docx-16-MYD88

Genes (25): STK11, CDKN2B, BRAF, IGF1R, ATM, RPTOR, FGFR3, PTEN, NOTCH2, DDR2, CDK4, MAP3K1, GID4, STAT3, CDKN2A, TERT, SETD2, PDK1, BRCA2, MTAP, SPEN, DOT1L, ABL1, ERBB2, SUFU
Column: CAM4-13-e7351-s002.docx-17-RICTOR

Genes (24): ARID1A, PARP1, MDM2, XPO1, STK11, RAD21, FLT1, SDHC, NTRK1, TSC1, REL, BRCA1, MYC, MAF, MCL1, NBN, MUTYH, BRCA2, EMSY, ETV6, MSH3, DIS3, LYN, NFE2L2
Column: CAM4-13-e7351-s002.docx-18-KDR

Genes (31): NOTCH1, CTCF, MSH2, NOTCH2, TP53, PDCD1, ABL1, PIK3C2G, KMT2D, FGF3, ERBB4, POLE, CDK4, KEAP1, FGFR2, SF3B1, CBFB, PIK3CB, MYCN, FANCL, SOX9, TGFBR2, DAXX, XPO1, SMARCA4, BARD1, PARP1, CDH1, KRAS, FGFR3, STAG2
Column: CAM4-13-e7351-s002.docx-19-PIK3CA

Genes (27): ERBB2, FANCA, CDKN2B, SGK1, TET2, MDM2, MYC, CDKN2A, MSH6, LTK, MTAP, EPHB1, MET, GRM3, GATA3, NOTCH1, FANCL, SPEN, CDK6, TSC2, HGF, CBFB, MAF, SDHA, EP300, KMT2D, RNF43
Column: CAM4-13-e7351-s002.docx-20-JUN

Genes (24): GRM3, GSK3B, BCL6, MAP3K13, PTPRO, LYN, KIT, NTRK2, BRCA2, KLHL6, PTCH1, FAS, PTEN, MUTYH, PIK3C2G, CD22, CSF3R, SOX2, TP53, PIK3CA, FGF12, IRF4, PDCD1, RAF1
Column: CAM4-13-e7351-s002.docx-21-NFE2L2

Genes (28): RB1, RICTOR, NF2, CDKN2A, NTRK1, TP53, AKT3, DIS3, AR, AMER1, IKBKE, TERT, SDHC, CUL4A, CSF1R, CD22, MTAP, PIK3R1, CDKN2B, CARD11, RET, TET2, NF1, NOTCH3, BRIP1, IRF2, RNF43, POLE
Column: CAM4-13-e7351-s002.docx-22-PMS2

Genes (22): BRCA1, NF1, PPP2R1A, NRAS, PDGFRB, SMO, ERBB3, KIT, STK11, AKT1, FANCC, EPHA3, IKZF1, TGFBR2, LTK, NTRK1, PDGFRA, TP53, MYC, RNF43, ARID1A, FGFR1
Column: CAM4-13-e7351-s002.docx-23-EGFR

Genes (20): KMT2D, CD70, EGFR, TSC2, NOTCH3, EP300, TET2, GNAS, DNMT3A, MET, STAG2, PIK3C2B, BRCA2, AR, CALR, NTRK1, NSD3, LTK, SETD2, RAD21
Column: CAM4-13-e7351-s002.docx-24-TP53

Genes (26): IDH1, NKX2-1, NOTCH3, FBXW7, APC, TP53, BRCA2, BRIP1, BRD4, FANCG, GATA3, CTNNA1, JAK2, BARD1, CIC, MSH2, EPHA3, ATR, ETV6, SETD2, CDKN2A, FANCA, ATM, MAP2K2, TIPARP, PALB2
Column: CAM4-13-e7351-s002.docx-25-TP53

Genes (22): ATM, TP53, RET, JAK2, TNFRSF14, BRCA2, VEGFA, MERTK, CSF3R, ID3, PTEN, FGFR1, ERBB4, CARD11, CHEK2, BAP1, GNAS, MET, AR, NTRK1, STK11, CHEK1
Column: CAM4-13-e7351-s002.docx-26-STK11

Genes (22): MRE11, ERBB4, EZH2, BRCA1, CUL3, LTK, BRCA2, FBXW7, CEBPA, ERBB3, ATM, TSC1, SETD2, BARD1, JAK1, ERBB2, IKBKE, BRAF, FGFR4, ARID2, ARID1A, IGF1R
Column: CAM4-13-e7351-s002.docx-27-NOTCH1

Genes (26): FGFR3, JAK2, SMO, ESR1, TSC1, KDM6A, MLH1, MUTYH, PBRM1, NF1, NT5C2, PDGFRA, MDM2, CDK4, NTRK1, RAD51D, PRKCI, EP300, SMAD4, NRG1, PALB2, SETBP1, ROS1, MET, TNFAIP3, NOTCH3
Column: CAM4-13-e7351-s002.docx-28-JAK2

Genes (27): CIC, PIK3C2B, NOTCH3, RB1, GNAS, TERT, CDKN2B, MYC, JAK1, CDKN2A, ERG, ROS1, NTRK3, GABRA6, ERBB2, PARP1, RAD51D, KIT, FANCG, TGFBR2, SMARCA4, AXL, ERBB3, CDK8, BARD1, BRCA2, SMO
Column: CAM4-13-e7351-s002.docx-29-STAT3

Genes (27): MAP3K13, FGF3, ATM, BCL6, NKX2-1, MEN1, CCND1, SOX2, MTAP, PALB2, KDM6A, KLHL6, PIK3CB, FGF12, TIPARP, CDKN2B, FGF4, EPHB1, PIK3CA, NTRK1, FGF19, PRKCI, EMSY, ATR, CDKN2A, ZNF217, NOTCH1
Column: CAM4-13-e7351-s002.docx-30-KEL

Genes (28): ARID1A, CCNE1, CDC73, PIK3CA, FGFR1, CCND1, BCL6, FOXL2, FGF19, TP53, ERBB2, CIC, FGF3, NOTCH1, INPP4B, NSD3, NFE2L2, ZNF703, EMSY, NTRK3, DAXX, FGF4, ABL1, RNF43, GATA4, CDK12, PDK1, ERBB3
Column: CAM4-13-e7351-s002.docx-31-ATRX

Genes (26): MDM2, GATA3, CDK4, PDGFRB, RAD51C, CD22, KMT2D, MTAP, CTNNA1, CDKN2A, MSH2, RNF43, NTRK3, JUN, DNMT3A, EPHA3, TSC2, LTK, TYRO3, NOTCH1, SDHA, TP53, SDHC, CDKN2B, PTPRO, DDR2
Column: CAM4-13-e7351-s002.docx-32-MAP2K2

Genes (17): TERT, JAK3, CARD11, LTK, ROS1, NTRK1, SDHC, TSC1, CIC, CCND3, BCL2L1, MTOR, MSH3, MDM2, MAP3K13, SDHD, CTNNA1
Column: CAM4-13-e7351-s002.docx-33-CDK4

Genes (13): KMT2D, APC, NOTCH3, NOTCH1, KRAS, CDKN2B, ARID1A, BRCA2, ATM, LTK, CDKN2A, PIK3CA, TP53
Column: CAM4-13-e7351-s006.docx-0-Biomarker

Genes (19): SMAD4, MTAP, TSC2, MYC, TSC1, GNAS, PTCH1, PTEN, RAD21, RNF43, SPEN, ASXL1, ROS1, RB1, DNMT3A, NF1, STK11, BRAF, KMT2A
Column: CAM4-13-e7351-s006.docx-1-ERBB2

Genes (19): MAP3K1, CIC, RICTOR, EP300, NBN, BRCA1, MSH3, MTOR, FANCA, DIS3, KEL, NTRK1, TET2, CDK12, ZNF217, EGFR, TERT, SETD2, IRS2
Column: CAM4-13-e7351-s006.docx-2-ERBB3

Genes (19): TGFBR2, MAP3K13, PIK3C2G, CCND1, SMARCA4, FLT1, MET, FBXW7, MST1R, PALB2, FLT3, KIT, ALK, NTRK3, CHEK2, CARD11, CREBBP, NOTCH2, MSH6
Column: CAM4-13-e7351-s006.docx-3-ATRX

Genes (19): KDM5A, FANCG, PIK3C2B, ERBB4, MSH2, FGFR3, GATA6, PDGFRB, CDH1, DOT1L, NSD3, GATA3, FGFR1, POLE, PBRM1, MUTYH, IKBKE, DAXX, AR
Column: CAM4-13-e7351-s006.docx-4-ATR

Genes (19): EPHA3, KDM6A, TBX3, CTNNB1, FGF4, ZNF703, AXL, RET, MDM2, BRD4, VEGFA, FGF19, CD22, FGF3, BCOR, NSD2, POLD1, PTPRO, BRIP1
Column: CAM4-13-e7351-s006.docx-5-CTNNA1

Genes (19): DDR1, EPHB4, KDR, ARFRP1, PRKCI, EPHB1, JAK3, PARP3, AURKA, PDGFRA, RAD51D, BCL2L1, MLH1, SMO, SRC, FGFR4, SDHA, AMER1, BCORL1
Column: CAM4-13-e7351-s006.docx-6-CCNE1

Genes (19): RAD52, PRDM1, MED12, CBL, CEBPA, EMSY, FGFR2, DDR2, GRM3, JAK2, HGF, ABL1, NFE2L2, LYN, TEK, KLHL6, KEAP1, ESR1, IGF1R
Column: CAM4-13-e7351-s006.docx-7-PIK3R1

Genes (19): FGF6, ERCC4, CUL4A, MAP2K2, CDK8, GABRA6, BAP1, HSD3B1, SOX2, BCL6, MPL, MERTK, PMS2, SOX9, RPTOR, PARP1, MAP2K4, MCL1, AXIN1
Column: CAM4-13-e7351-s006.docx-8-CDK4

Genes (18): AKT2, CSF3R, FUBP1, SF3B1, AKT1, MAF, EZH2, NRAS, IDH2, FANCC, FGF14, MYCL, SNCAIP, JAK1, IDH1, BARD1, RBM10, NKX2-1
Column: CAM4-13-e7351-s006.docx-9-FGF23

Genes (19): FGF10, RAD51C, CSF1R, WT1, FH, NF2, CCND3, FLCN, RAD54L, CCND2, PRKN, PIK3CB, PARP2, MRE11, MYCN, MEN1, INPP4B, GATA4, TIPARP
Column: CAM4-13-e7351-s006.docx-10-RARA

Genes (19): AKT3, MDM4, FGF12, RAD51B, TYRO3, PPP2R1A, CDKN1B, KDM5C, CASP8, IKZF1, CDK6, ARAF, PAX5, FANCL, ACVR1B, CALR, SPOP, SGK1, TNFAIP3
Column: CAM4-13-e7351-s006.docx-11-NTRK2

Genes (18): MITF, MAP2K1, NFKBIA, SDHC, RAC1, GID4, PDK1, CTCF, HNF1A, SMAD2, CDC73, PTPN11, PDCD1LG2, SMARCB1, MKNK1, PRKAR1A, IRF2, RAF1
Column: CAM4-13-e7351-s006.docx-12-STAG2

Genes (19): FOXL2, EED, BTG2, PDCD1, H3-3A, ALOX12B, STAT3, MEF2B, HRAS, VHL, SYK, CUL3, SDHD, CRKL, U2AF1, GNA13, ERRFI1, ERG, CD79B
Column: CAM4-13-e7351-s006.docx-13-CD274

Genes (18): CHEK1, PPARG, IRF4, PIM1, TENT5C, CYP17A1, SUFU, NT5C2, CD79A, BTK, GNAQ, MAPK1, AURKB, FAS, XPO1, RAD51, JUN, GSK3B
Column: CAM4-13-e7351-s006.docx-14-REL

Genes (19): SETBP1, SOCS1, HDAC1, QKI, PPP2R2A, CDKN1A, P2RY8, CBFB, BCL2L2, NPM1, GNA11, NRG1, CD70, CXCR4, SDHB, MYD88, CDKN2C, ARID2, TNFRSF14
Column: CAM4-13-e7351-s006.docx-15-XRCC2

Paper: PMC11199329
